Paper: PMC10239180
Gene lists read by software from the paper's tables and supplementary files (Rummagene). Names were converted to human gene symbols, whatever the organism studied; row order is not kept.

Column: 40104_2023_Article_878.pdf-2-Gene1
Genes (6): STING1, MAVS, IRF7, COL1A2, IFIH1, COL1A1
